Source: Rummagene, which extracts columns of genes from supplementary tables. Genes are given as human symbols even where the study used another organism, and not in the table's order.

Genes (158): STRN4, PRPS1, RIT2, PRR15L, INPP5J, PAK3, ADNP, CACNG1, VRK1, TANGO2, EML1, EXOC3L2, DYRK1B, PRR36, DBP, CLTC, DLK1, IGF1, FLRT2, VMA12, TGM1, FRY, SLC25A17, NXPH4, BTBD2, CDR2, FAM222B, ZNF468, TEF, LTK, MC4R, PRR14L, ZNF839, GLRA2, UBFD1, MAP7D2, KLHL10, GABRB3, C17orf75, MINAR1, ESRP2, NONO, SLC16A2, STX1B, PITPNB, GNA11, TOX4, IER2, MIEF2, BMERB1, GIT1, RANGRF, PLCB1, FXYD7, MAP1LC3A, SIM2, RBM11, SBF1, ACOT4, DLGAP4, NDN, TLCD3B, ZBTB45, RHBDL3, NOL4, MRTFB, ZNF280B, SARM1, NBEA, DET1, NAA20, SH3KBP1, MSL3, LHB, ZNF134, PRKACA, HS3ST3B1, SS18L1, NOVA2, CBFA2T3, EDC4, DTWD1, CD99L2, ZNF430, IDH3A, MGAT5B, UBE2L3, LSM14B, CCDC106, NLE1, PIGS, MXRA7, SEPTIN3, CLCN7, ZNF878, RPA1, ISM1, IGLON5, SHF, AKAIN1, STARD5, WFDC1, DACT3, PVALEF, UNC13A, NLGN4X, HCN2, APP, CYP46A1, PPP2R1A, ATF5, SLC32A1, OSBP2, ADCYAP1, AZU1, STMN3, ARK2N, ADAMTS10, C16orf95, KCNB1, CDH22, BCR, AMFR, VAT1, ZNF28, PPFIA3, SUMO3, DKC1, KIF23, KATNB1, DMKN, SLC5A3, HES7, TFE3, GPRASP1, TRIM9, MBD1, AP1G2, AP4S1, RASL10A, CTSA, RBFOX2, LIG3, PRSS8, KCNH4, CACNA1I, EFTUD2, ZKSCAN2, FBXO22, XK, SPIN2B, L3MBTL2, TIGD7, SAMD10, SLC25A15, HUNK, CBX6, MPP3
Column: elife-70779-fig8-data2.xlsx-Raw_enrichment_results-Unnamed_1355
Caption: of the adjusted p-value of each term. See also Figure 8—source data 1 and **Figure 8—source data 2**  Enrichment results of the genes in the consensus module (colored ‘turquoise’)

Genes (160): SS18L1, FAM222B, C19orf73, ST8SIA5, HS3ST2, LPIN2, ZNF317, RAD51D, ADGRL1, ZNF675, ACLY, DBNDD1, SLC12A5, MAPRE2, AP2B1, FBXO31, DOP1B, SKA1, ZXDB, PRSS36, MESP1, FKRP, ADARB1, NDRG3, MAPK3, NT5DC3, ZNF668, TSC22D3, MAPK8IP3, HRH3, CELF5, MAGEE1, NEFH, RTN4R, NDEL1, CACNA1A, PTRH2, SARM1, ACTR5, BCL11B, ZNF778, ST13, PSMD11, GSS, DCTN5, SRP54, PPP5C, CBX7, ACBD4, VAMP2, VPREB3, MARK4, FSCN2, ZNF174, CABIN1, VSIG10L, DESI1, JMJD6, ZNF473, ZNF512B, HS3ST4, MEX3B, KLHL13, GABRQ, ABCC1, RPAP1, GABRA5, PNMA1, ZNF74, BRCC3, UPK1A, SLC17A7, ZNF610, MAPK8IP2, DNAJA4, AFG2B, RNF152, AP1S2, FLOT2, ZNF468, NBR1, JPH4, PLA2G15, TP53RK, USP25, XBP1, SYT4, PSMC4, PISD, TGFBR3L, REM2, TVP23B, AP3D1, ZNF845, USB1, TASP1, CORO6, NFE2L1, ZNF154, FRMPD4, PVALB, PLCB4, RABGGTA, ADSL, PTGIS, FUT1, DEGS2, ZNF563, TCEA2, CFAP61, CCDC120, STS, GNAZ, STRN4, RANGAP1, GPRASP2, NHSL2, HLCS, TK1, MAP1S, DEPDC5, EPN1, KBTBD6, EIF1AX, PARN, HDAC5, TMEM266, DMKN, GNG2, C17orf75, SLC27A2, DRG1, ATP6V0A1, NRSN2, ESRP2, MOCS3, EPB41L3, POLRMT, KPNA2, MEAK7, YPEL1, EML1, MIS18A, DYNLT3, LRRC49, R3HDM2, RTL1, RTN4RL1, ARNT2, KL, TCF20, ADAMTS5, MED16, GALC, PIGS, NUDT21, SNURF, MAB21L1, TRAF3, ZNF286A
Column: elife-70779-fig8-data2.xlsx-Raw_enrichment_results-Unnamed_1356
Caption: of the adjusted p-value of each term. See also Figure 8—source data 1 and **Figure 8—source data 2**  Enrichment results of the genes in the consensus module (colored ‘turquoise’)

Genes (161): ZNF74, DHPS, DPH1, THOC5, EIF4ENIF1, CARMIL3, CRABP1, KDM8, ZNF410, TULP2, L3MBTL2, APPBP2, CTXN2, SYNGR1, TXNDC16, TTC19, ARHGDIA, ATRX, PLA2G15, SLC2A11, SULF2, NBEA, ST13, INHBC, PRMT1, CHODL, CDK5R1, MAPK1, ZC3H7B, CDH22, OGFOD1, AMN, SACK1G, DCC, KCNG1, MFSD11, RAB39B, RASL10A, DCLK1, FGF22, RASL10B, MMP15, CNKSR2, MESP2, SEZ6, MFSD12, ARL4D, SHROOM2, SNAPC2, BCR, JSRP1, GABPB1, PACSIN2, ARSG, PRSS8, HEXIM1, NLE1, KCNC3, SYNJ1, ARK2N, WDR45, CITED1, ZNF559-ZNF177, TSPAN7, NSDHL, COASY, INSM1, HRH3, INO80C, RBBP7, ZNF385C, AKAP8, FAHD1, GABRB3, SHANK3, ZSCAN1, HDHD2, DSN1, GABRG3, DEGS2, CALM3, CYP46A1, CEMIP, UBE2Z, USP10, THAP10, SCAF1, OPRL1, SLC7A6, INSM2, ZNF780A, NPAS1, CPNE7, PRPS2, RPS6KA3, JPH3, EFL1, TRIB3, INSL3, CACNG8, HROB, ZNF48, FKRP, FLOT2, ALDOC, LAMP5, FZR1, NIPSNAP1, USP31, VPS39, HSP90AA1, UPK1A, HSP90B1, ACSL4, NOP9, CHP2, KCTD17, PFAS, TRIM72, NOMO3, ERCC2, PPP1R16B, ZCCHC12, ZNF582, MMP24OS, MYH10, SLC1A6, WARS1, PGS1, MYADM, BEX1, SPATA7, PCBP3, ZNF681, ZNF28, MEI1, NOMO1, IFT38, SLC6A4, B4GALT5, DOC2B, AMER1, R3HDM4, SCARF2, HEMK2, DYRK1A, SIM2, RELCH, ADORA2A, PEAK1, NDUFAF5, TMEM200C, KBTBD7, DEPDC5, HAS1, DLGAP1, RBM23, SAMD10, YWHAH, PROSER3, CABLES2
Column: elife-70779-fig8-data2.xlsx-Raw_enrichment_results-Unnamed_1357
Caption: of the adjusted p-value of each term. See also Figure 8—source data 1 and **Figure 8—source data 2**  Enrichment results of the genes in the consensus module (colored ‘turquoise’)

Genes (161): TIMP2, TCEA2, PRMT1, TMEM132E, KIAA0513, CACNG8, ZSCAN18, CPNE6, NLRC3, IFNAR1, GPR137C, RALGAPA1, CPEB1, TTC8, ARHGAP35, B9D1, STEEP1, DNAJB7, NEFH, PRR14L, EARS2, COL6A1, NR2E3, EIF5, KIRREL2, ARK2C, KLHL22, PGBDF, CTIF, KLHL34, LINGO3, SGSM2, ANKEF1, DHRS13, ASB12, NPIPA7, FBXW9, MAFG, FAM161B, LHB, PRMT7, ZFY, MFSD12, CPT1C, TLNRD1, CENPV, PRMT5, ASIC2, PABPC1L2B, LINGO1, MTRF1, CABIN1, MACROD2, ZNF649, CSNK2A2, PRSS36, ZNF689, CSNK2A1, YWHAH, INHBE, KCNJ6, EEF1A2, NYNRIN, GSG1L, AKAP8, SRC, UNC119, BBC3, BCAS3, LOC102724200, TCEAL1, GID8, PPM1F, PALM, AKAIN1, TEF, MAB21L1, VSTM2B, GDPGP1, PGS1, MBD2, PTPRM, ADNP, DUSP3, KCNH4, PAK3, MBOAT7, DRICH1, FAM222B, CCT8, COG1, MMP24, GAS7, MLX, ZNF106, PDXDC1, ZNF667, ZNF562, TMX3, TTLL1, CTXN1, ASMTL, SLC7A6, FKRP, MEIOB, FOSB, GABRA5, PRDM15, KISS1R, UPB1, APP, CCNA1, MAP3K10, LRRC4B, WARS1, SLC39A6, PYDC1, REPS2, SPATA2L, CHRNA5, NAPB, DUT, NPHS1, ASB16, PGK1, PRKCB, SREBF2, RFPL2, APBA2, CNKSR2, RASL10B, DMXL2, ATP6AP2, WDR25, TRAPPC2, ARL2BP, GLT8D2, ATP9A, NF1, SSTR3, PIP5K1C, SULF2, ZC3H7B, GIT1, MAGIX, PHOSPHO1, KCNB1, NF2, PNMA3, EML1, KCNN1, VPS53, KLHDC4, RANGRF, ZNF468, SACK1D, WIZ, CLCN4, ZNF839, HEXIM2, MGAT3
Column: elife-70779-fig8-data2.xlsx-Raw_enrichment_results-Unnamed_1358
Caption: of the adjusted p-value of each term. See also Figure 8—source data 1 and **Figure 8—source data 2**  Enrichment results of the genes in the consensus module (colored ‘turquoise’)

Genes (159): NXPH3, WDR7, CACNG3, PPFIA3, MATK, ELFN2, NPAS1, LOC102724594, TXNRD1, GNPNAT1, MPP3, MISP, TMPRSS9, TMUB2, DCAF11, CASK, ARHGAP35, ZFP64, TRMT61A, PCSK2, C19orf12, RAB37, FANCA, PIK3R2, WIZ, ZNF711, TNFRSF13C, VWA8, SYNDIG1, TEF, SRXN1, TMOD2, LIG3, GLRA2, PIGS, METTL2A, SENP8, STXBP6, BLCAP, L3MBTL2, SAMD10, DNAJC28, RETREG3, PPP2R1A, PRMT7, B4GALT5, TIMP2, PIN1, GINS3, ZNF280B, SEZ6, BRMS1L, SMPD3, RAB9B, MARS1, DYM, SLC25A15, PABPC1L2A, GGNBP2, DEPDC5, PNMA6A, EFCAB5, ZFP28, NDEL1, LENG9, MSL3, DEGS2, TIAM1, ATF5, ENTREP2, GABRG3, IDH3A, STARD5, CCNP, MBTPS2, ZNF774, MIEF1, CPT1C, CANT1, B3GALT5, EPB41L3, MOCOS, DCLK1, RTN2, EEF1A2, SLC8A2, PIP5K1C, COPS2, AP3B2, SPAG4, NKRF, SLC2A11, POLR2E, ZNF845, KLHL34, PI4KA, ELAVL1, RFPL2, MBOAT7, CFAP119, TDP1, AR, KCNB1, TMEM132E, SYP, TOP1, SNAP25, ATP6V0A1, ST8SIA5, SLC37A1, LRFN3, ATP9A, SYN3, CABP7, SYNE4, TNPO2, TRIM72, CHRNA3, PLD6, SCO1, LRRC57, MNT, BMERB1, SBK1, ADORA2A, GEMIN4, STS, LOC102724200, SHANK1, WDR25, MCAT, ADAMTS5, NOTUM, SYNGR3, HOMER2, GSE1, POLR2C, FMNL1, RTTN, TRAF3, COQ6, UBFD1, AP1M1, LRRC37B, THOC5, CTU2, NHS, SLC7A8, PCNT, DESI1, ZNF843, SLX4, SLC47A1, SGSM1, RAB12, FLOT2, HTR2C, BEGAIN, ZNF329
Column: elife-70779-fig8-data2.xlsx-Raw_enrichment_results-Unnamed_1359
Caption: of the adjusted p-value of each term. See also Figure 8—source data 1 and **Figure 8—source data 2**  Enrichment results of the genes in the consensus module (colored ‘turquoise’)

Genes (163): TUBG1, DLK1, BTBD1, RAC3, SMPD3, DGKH, ADAMTS10, ZCCHC18, RASD2, YWHAH, ZNF544, SULT1A2, BCAS4, BTBD3, FLCN, PSMC1, ADPRM, SLC35E1, GALK2, ZKSCAN2, RAB3A, IL17RA, TLK2, SCRT2, MYH10, SPIRE2, PKNOX1, SHROOM2, DNAJA4, NPAS1, GLOD4, MPP2, SLC6A4, UNC45A, AMN, CTIF, RBFOX3, DIAPH2, ALKBH6, APBA2, SYNE4, NOVA1, COASY, ZNF610, PTPRM, KLK5, CANT1, CABIN1, PTGIS, HOMER2, CCDC157, PPP1R3F, PJA1, DCTN5, TJP3, MED16, SYNDIG1L, ZNF331, SEPTIN3, FADS6, APMAP, SEPTIN6, NSMCE3, LOC102724594, EID3, ABCC1, WDR4, GDE1, PTCHD1, RBM11, GNG7, AP1S2, CACNA1I, RBM12, DHRS11, AKAP10, LENG9, RUSF1, NF2, RAI2, RNF215, SHFL, HEMK2, PLD3, HAUS2, RHOT1, DHRS13, ALDOC, EPS15L1, CBARP, SERPIND1, MAP3K14, ZFP64, SLC17A7, LEO1, CYP24A1, ZFP90, GRK3, KBTBD6, TRAP1, FBXL19, PTPRT, CHIC1, NDRG4, KPTN, BEGAIN, PRPS2, UPB1, CDT1, ZNF470, NETO1, SPOP, RUNDC3A, CSDC2, PPP1R3E, SMPX, ZNF473, GART, RALBP1, NLRP2, WARS1, RTBDN, PNMA6F, SLC9A7, TCEA2, TTLL12, SNAP29, NEDD4L, STMN3, NNAT, MEIS3, DOK4, PARP6, RASGRF1, GNAZ, AP2A1, NTHL1, FHOD3, DDX3Y, CCNE1, PDXP, LIPG, ZNF843, IPO4, MEX3B, BAG5, SSTR1, C16orf95, HUNK, RAD51D, SREBF2, RANGAP1, PAFAH1B1, POLR3F, SYN3, ZNF830, KIF5A, OPA3, IL13RA2, BMP4, ATCAY, GIT1, CCNA1
Column: elife-70779-fig8-data2.xlsx-Raw_enrichment_results-Unnamed_1360
Caption: of the adjusted p-value of each term. See also Figure 8—source data 1 and **Figure 8—source data 2**  Enrichment results of the genes in the consensus module (colored ‘turquoise’)

Genes (162): TUBG2, ATF5, DYM, RAP1GAP2, SLC35E1, KCNC3, NOMO3, DUS1L, RCCD1, FAM117A, G6PC3, MLX, KLK10, MYADM, TMED3, TSHZ2, TM6SF1, ADCY9, PWWP3B, NF1, SLC27A2, NUMBL, LTBP2, SCML2, DLGAP4, MIS18A, GMPR2, CBX8, PKNOX1, EIF3C, SLC22A17, CBFA2T3, CDKN3, TRAPPC2, BBC3, ZNF584, KCTD2, EFNA2, DIRAS1, KBTBD7, STX1B, TP53TG3D, CYB561, FAM110A, GAS7, SMIM17, BTBD1, TMEM191C, ZNF528, RAB12, FBXO31, SEC14L4, LBHD2, SNAP29, SLC25A15, BCR, FAM222B, GRP, UTY, COCH, CRHR1, PKD1, ADSL, EFL1, HS3ST4, OR7D2, SGSM1, CHRNA7, ENTREP2, CALM1, RBBP7, SAMD10, GCAT, C1GALT1C1, NLE1, CCT8, TMEM121B, MAST1, ZNF407, NOPCHAP1, TMEM62, SRSF6, SSBP4, DLK1, CELF6, SEZ6, PNCK, RAI1, MYO5B, TCF25, ADORA2A, USP27X, NLRP2, CHP2, B4GALT5, EIF2S3, WDR44, DESI1, MRM1, NEXMIF, NAPA, KAT7, FAM171A2, SLC5A3, RRP7A, KATNB1, MAP2K4, ZFP90, LIG3, NALF2, QPCTL, SLC5A2, EEF2, VSTM2L, R3HDM4, SEC23B, MPPED1, RNF215, SCAF1, ARK2N, MRM3, TSHZ3, NRIP1, USP22, EPS8L1, TNFRSF13C, CDH3, HCCS, MAPK6, ISM1, ANGPTL6, MED26, GOT2, FOXRED2, ASPHD2, RBFOX3, CDK16, RHBDL3, OPRL1, CSTF2, ADNP, PPP1R13B, LARGE1, VAPA, RFPL2, AKAP11, ENTPD6, WDR25, USP25, MATK, LDAF1, U2AF1, SEC23A, CRABP1, PIP4K2C, CLIP3, RTL1, DOK5, CABP7, ZC3H7B, KPTN, CORO6
Column: elife-70779-fig8-data2.xlsx-Raw_enrichment_results-Unnamed_1361
Caption: of the adjusted p-value of each term. See also Figure 8—source data 1 and **Figure 8—source data 2**  Enrichment results of the genes in the consensus module (colored ‘turquoise’)

Genes (159): KBTBD6, TTI1, DMWD, ZSCAN2, CORO7, PRKCB, RAD51D, CHAF1B, ZNF835, TOM1, ASPDH, ZNF529, XIAP, OPRL1, ARHGEF25, RUSF1, DLG3, NAPG, U2AF1, SPPL2C, ACE, ZNF324B, PTGR3, CBLN4, PDZD4, TGM1, MEIOC, RAD23A, ARK2C, USP25, VSIG10L, BOLA2, TDRD9, HSP90AA1, TMSB4Y, CYP24A1, SYN3, MC1R, TANGO6, SLC2A11, ZFR2, ACSL4, CCNDBP1, ZNF559-ZNF177, SLC35E4, GCH1, REX1BD, SCO1, LYSMD2, KDM8, PYGB, RSPO4, PACSIN2, ARMC7, DESI1, ZGLP1, ITGA3, CNTNAP1, ST13, REPS2, CRYM, TMEM38A, P2RX5, CHRNA5, C17orf75, SYNJ1, TIMM22, MED26, MOCS3, GRK3, MSL3, RAB26, NOS2, PDK3, ACACA, RRP1B, FLOT2, THOP1, AP1S2, ATP1A3, CPEB1, UBE2L3, ARHGAP44, L3MBTL1, CBX4, AP1G2, LRRC37B, STRN3, MEIS3, GALR3, SEC14L4, HDAC5, KISS1R, NAA20, PRC1, P2RX6, SEPTIN3, GIT1, NUDT10, ZNF28, AREL1, GRIK1, DUSP14, USB1, ZNF41, CDH8, ZNF382, ZBTB7A, MAGEE1, NSMCE3, UPB1, TMPRSS6, LOC102724594, CACNG7, CBX8, RTL1, JPH3, C12orf75, APC2, ARIH1, MTCL1, BEGAIN, PPP1R12C, CDH3, ENOX1, EIF5, ANKRD27, CPNE7, NDRG3, VPS35, PEX26, MEI1, RETREG3, FASN, TRMT2B, TM6SF1, STEEP1, MACROD2, AP2B1, MYO5B, TRAPPC6B, TOM1L2, RNF152, BCAS4, NCAM2, BCL2L10, SULT4A1, CHRM5, ZNF473, PRMT1, MBD1, MN1, TTC7B, ZNF541, MTRF1, MINAR1, CDKL5, NAPA, ZNF668
Column: elife-70779-fig8-data2.xlsx-Raw_enrichment_results-Unnamed_1362
Caption: of the adjusted p-value of each term. See also Figure 8—source data 1 and **Figure 8—source data 2**  Enrichment results of the genes in the consensus module (colored ‘turquoise’)

Genes (158): KLHDC4, PSMD11, CASKIN1, PLK5, RBFOX2, ATRX, SIM2, ZSWIM9, LOC102724200, JPT1, ZNF57, DNAJA3, SYT5, ZMYM3, GNB5, RAE1, CPT1C, CBARP, ATCAY, ELFN2, SEZ6L, ZNF382, PCSK2, TBC1D3L, GID4, RABGGTA, TMOD2, ZNF839, NHS, TIAM1, VWA8, GINS1, PDHA1, HS3ST4, ELK1, RASL10B, TTLL1, SLC16A8, PITPNB, LRRC4B, GSG1L, DSN1, ATP9A, ZC3H7B, SLC43A2, OSBP2, TUBG1, RRP1B, LANCL3, NPIPA7, KCNC3, TMEM38A, RBM11, PDZD9, AP4S1, TANGO6, TRIM72, ELAC2, MYPOP, PGBD4, ORC6, GNAL, TMEM35A, UPB1, MAZ, ZNF592, TOX2, ZNF649, ZNF468, TUBA8, KCNH6, ADPRM, NACC1, RBBP7, ACYP1, RWDD2B, SGSH, NUAK1, ANKRD24, RHOT1, TMEM74B, TNFRSF11A, XK, DCAF12L2, SREBF2, SKA1, MTRF1, MBOAT7, HSP90AA1, SLC32A1, L1CAM, TMEM59L, ADNP, CBLN4, GRK3, FRMPD4, TRMT61A, PIN1, HCN4, PPM1F, ST8SIA5, TCF20, MMP15, RPS6KA5, ASPG, PPP1R9B, UBE2L3, MBD1, GALR1, CAMKK1, GOLGA8H, MEI1, EFCAB5, ZNF829, TADA2A, PDK2, TDRD12, CSNK1D, NLE1, PDXK, SERP2, DHRS13, LRRC37A, NCAM2, ZBTB45, WDHD1, AP3B2, IFNAR1, CHRNA3, SIN3B, BECN1, SPATA2L, PNPLA3, ARNT2, CARMIL3, TOM1, CRNKL1, TUBB3, ADAM11, ZNF541, HROB, NUDT11, ZSCAN29, FBXO33, GRIK5, NKRF, HAS3, DLK1, PEG3, TMEM97, VPS33B, RALBP1, KPTN, KRABD5, FDX2, PAK3, CBX4, BEAN1
Column: elife-70779-fig8-data2.xlsx-Raw_enrichment_results-Unnamed_1363
Caption: of the adjusted p-value of each term. See also Figure 8—source data 1 and **Figure 8—source data 2**  Enrichment results of the genes in the consensus module (colored ‘turquoise’)

Genes (161): ZNF267, YPEL1, FOXRED2, HOMER2, POLR3B, SGSH, MYO15A, RRP7A, FAAP24, XYLT2, PPP6R1, KDM8, MLST8, NOP9, ZNF630, CCDC47, HTR2C, AP2A1, FANCA, ALPK3, PRPS2, MCAT, CTU2, SLC26A11, CEMIP, PPP1R16B, LRRC37B, PITPNB, SHD, ZNF567, MOCS3, DGKH, ESRRB, TNFRSF13C, CHTF8, RTL1, SRP54, SAMD14, NONO, EEF2K, GGNBP2, GDAP1L1, CHMP1B, TSPAN7, CFAP20, CDIP1, C20orf202, ASB16, REXO1, ZNF845, KLHL26, PNMA8C, CDH7, SHFL, EFNA2, DRG1, TUBG2, FBXO34, GATD3, VWA8, SYNDIG1, RAI2, ASPDH, SBK1, BRSK1, SEZ6, RHBDL3, SYT3, SGSM1, TRAF3, SOCS7, KCNG2, KREMEN1, CEP170B, ZNF615, COX10, CMTM1, PSMD11, CHRNA7, ZNF280B, SAMM50, ZSWIM9, CCT8, B4GALNT1, SRC, NRSN2, XK, NPTN, VAPA, HUNK, NMRK2, SV2B, EFTUD2, BAG5, SREBF2, AP2B1, PTGES3L, TUBGCP4, ATP2A3, GPR68, ZNF585A, REPS2, SLC12A6, CPNE6, RAB22A, RASGRF1, MAGED4B, ZNF77, LOC102724594, DUSP14, LRRC37A2, PMEPA1, RILP, TMEM191B, FOXK2, DNAJC28, LILRB5, LEO1, LRFN5, SKA1, HLCS, MYO5A, CDK5R1, NRIP1, MAP2K4, IER2, ZNF549, GGA3, PDXK, DCC, GCAT, ZFP64, NANP, NPIPA9, ERICH6B, BABAM1, HDIP1, TIMM8A, VMA12, HDHD2, SIN3B, PYDC1, DNASE1L1, OCRL, CDKN2D, RASD2, APP, TMEM143, NAPA, TMEM184B, PRRT2, RPS6KA6, DEF8, TEF, ZNF839, SH3KBP1, BFSP1, SEPTIN6, HAS3, DEDD2, ASPHD2
Column: elife-70779-fig8-data2.xlsx-Raw_enrichment_results-Unnamed_1364
Caption: of the adjusted p-value of each term. See also Figure 8—source data 1 and **Figure 8—source data 2**  Enrichment results of the genes in the consensus module (colored ‘turquoise’)

Genes (158): ZBTB7A, ANGPTL6, RWDD2B, UTP14A, NYNRIN, DYRK1A, NAPG, CD276, UTP4, C17orf75, GRIN2D, GATD3, ARMCX3, RPA1, PACSIN2, AIRE, GPR179, TTLL12, IL11, CMTM4, MPPE1, FANCM, INSM2, GART, CRTC1, LPCAT4, ATP6AP1, GLYR1, SPIRE2, ASIC2, CSNK2A2, KRABD4, GIT1, CACNG2, XBP1, MIS18A, PYGB, IL13RA2, RAB40B, NHSL2, CTIF, CACNA1A, PARVB, TLNRD1, RIC8B, ARPP19, CCR10, CCDC88C, FSD1, CDT1, ZNF526, NHS, ACBD4, HSP90AA1, RAB22A, KLF16, MBD2, GH1, DHRS11, IRF2BPL, HDIP1, SYNGR4, TMUB2, ZNF585A, RSPH14, TNFRSF13C, VAPB, GPATCH1, TLE6, RASL10A, DOK5, AGAP2, DGKH, NTRK3, RASL10B, SEPTIN3, RPH3AL, AKAP11, AP1S2, TRAF3, SNPH, SLC66A2, PPP1R13B, POLR3F, PPP1R9B, GALR3, GRB2, ZNF541, FAM156A, BTBD1, MAPK1, KCNG1, POLR3E, SCML2, AMN, ABHD8, PGP, SLC35F4, ATF5, DCAF11, ARHGAP44, UBE2G1, FITM2, ZNF416, DYNLT3, SARM1, USP25, TMX3, RBFOX2, CHTF8, MYADM, RHBDL3, TRIB3, ENDOV, FTSJ1, HS3ST3B1, DESI1, URB1, RUNDC1, SCG5, SEZ6L, ALKBH5, MCTS2, CDK5R1, ZNF875, TP53BP1, ZNF843, EPN3, NETO2, CARM1, TMED3, PWWP3A, HPS4, HDX, PPP2R1A, DCC, DGCR6, KCNJ4, ARL17A, SACK1D, EPOP, SIAH3, BLCAP, GSG1L, MAP7D2, SEZ6L2, SULT1A1, SLC26A11, OCEL1, EIF4ENIF1, RNF113A, PNMA8B, LENG9, SHANK1, MAPK6, AHNAK2, ST8SIA2, RBM11
Column: elife-70779-fig8-data2.xlsx-Raw_enrichment_results-Unnamed_1365
Caption: of the adjusted p-value of each term. See also Figure 8—source data 1 and **Figure 8—source data 2**  Enrichment results of the genes in the consensus module (colored ‘turquoise’)

Genes (159): ITFG1, SOCS7, GNAS, AFG3L2, MINAR1, FOXRED2, HEXIM1, ZNF473, XYLT2, MPPED1, MDGA2, FKBP1A, ENOX1, ZNF569, STARD5, RTN4RL1, GSK3A, SCN4A, SHISAL1, PIP4K2B, SMIM45, TRIP11, CFAP410, CALM3, KLK7, MESP1, ARHGAP36, TCP10L, NIP7, UNC13C, TCF25, PVALB, EVPL, DGCR2, CA7, CHODL, GDE1, RAB27B, CDR2, CACNG8, CDK5R1, RUSF1, AKAP11, GRIN2D, ZNF875, VAT1, MYBBP1A, CDKL5, BCR, ANKRD54, NPTX1, LIAT1, KCNJ14, HOMER3, TBCD, AIRE, APC2, NRIP1, NAGPA, ENDOV, DEPDC5, SYAP1, KREMEN1, PISD, MRM1, ASPHD2, JOSD1, ELAC2, LIPG, INSYN1, TCF20, SLC12A6, ZNF711, ZSWIM4, ATP6AP2, PRDM15, CREB3L3, CNTNAP1, TTLL1, DOK6, PPM1F, EIF3C, CSNK2A1, ABTB3, KLK5, HTR2A, TTPAL, AP1B1, PSMD11, KCTD13, CACNA1G, ABHD8, UBE2S, TM6SF1, ZNF839, ARMH4, RNPS1, SEC23B, CIPC, CBFA2T3, RTL5, MAP1A, LBHD2, ZNF534, SLC5A3, FAM174B, NSF, NNAT, LRP3, UTP4, NANP, TMEM143, YIPF2, PRR14L, ZNF286A, MARCHF9, EIF1AX, PORCN, VAPB, BCL2L10, CORO6, JAG2, ATXN7L3, TLE5, KLHL13, UNC119, STXBP6, SBK1, MPND, UBL4A, NLRP2, TMEM255A, TDRD9, FAM209B, ICAM5, CCT8, ATP9A, IPO4, ZNF530, GJD2, RALGAPA1, URB1, XKR7, GNAL, GGNBP2, SREBF2, GPR173, AMN, DDA1, RBFA, MIEF2, SLC9A7, TMEM132E, NETO2, GINS3, TOP1, ASIC2, CSNK1G2, RAI2
Column: elife-70779-fig8-data2.xlsx-Raw_enrichment_results-Unnamed_1366
Caption: of the adjusted p-value of each term. See also Figure 8—source data 1 and **Figure 8—source data 2**  Enrichment results of the genes in the consensus module (colored ‘turquoise’)

Genes (160): ALG1, ABCA3, GPI, CDK5R1, NEDD4L, CIC, TIMM29, GNA11, NUDT14, ZNF280B, BEX5, HS3ST2, CEP76, SUMO3, LRRC37A3, GNAS, KCNJ14, EPOP, KRABD5, KCNE2, DACT3, EFCAB5, WNT3, THUMPD1, CDIN1, ZNF28, MYZAP, TM9SF4, SEMA6B, ZSCAN2, PCDH19, ENOX1, BOLA2, MYO5B, RPTOR, PRDM4, EIF5, ZNF630, DPH1, TTC19, TLCD3B, PPIP5K1, BRCC3, CYTH2, KCTD17, ITFG1, CITED1, LBHD2, RTTN, WDR44, DDA1, WDR7, SIRPA, PACSIN2, NDRG4, VPS53, ZNF830, USP25, RTL6, MC1R, ASPG, ACACA, TMEM132E, SLC25A42, CYP27B1, CLTCL1, DEPDC5, CHMP1B, ASIC2, CACNG2, NEFH, SUCLA2, PKNOX1, INSM1, PLK5, SRXN1, BRMS1L, AP3D1, STK26, TERF2, GNB5, ZDHHC22, PTPRT, SYT3, TVP23B, RUNDC1, APP, DNAL4, HEXIM2, SULT4A1, RASL10A, ARNT2, TRAF3, ALOX15, YWHAH, EIF3L, DACT1, NOVA1, CASK, CA10, LILRB5, RBBP7, KLK10, ZNF569, LRRC28, ZNF134, EBP, EDN3, MEX3B, TSPYL2, ZNF778, PIGS, TNFRSF13C, ZNF570, ANKRD24, GP6, PALM3, ZNF628, VSTM2L, SCML2, PHKB, INSL3, EPN3, NBR1, NPTX1, SULT1A2, PDHA1, ZFP64, TRPM2, HPS4, SEPTIN3, LASP1, PPEF1, ADNP2, LGMN, RUNDC3A, SYNGR4, STOML1, SYNJ1, PRR14L, DHRS11, COX10, GALR2, SLC2A11, RABGGTA, ZGLP1, MESP2, QTGAL, GRIK1, LPCAT4, C1GALT1C1, RRAD, RAB22A, AP1B1, KLK7, TTLL12, DNAAF2, SERP2, CNKSR2, SERINC3
Column: elife-70779-fig8-data2.xlsx-Raw_enrichment_results-Unnamed_1367
Caption: of the adjusted p-value of each term. See also Figure 8—source data 1 and **Figure 8—source data 2**  Enrichment results of the genes in the consensus module (colored ‘turquoise’)

Genes (160): LENG9, FZR1, CENPV, DNAJC28, VSIG10L, FMNL1, SCRT2, WSCD2, SLC9A7, TMEM132E, ZNF551, BAIAP2, EIF3C, YWHAH, STRN4, SHD, GJD2, SH3KBP1, EIF5, RBFOX1, KCNN1, PDCD2L, RFPL2, PNPLA3, ZCCHC12, CCDC106, GTPBP3, TBC1D25, TRMT2B, MAPK3, ZNF468, REXO1, CES3, SGSM2, ZNF570, GEMIN4, CACNA1G, U2AF1, KLK5, ALDH1A2, COCH, CABIN1, LPIN2, SLC32A1, ZNF267, NOP9, ZNF592, MYO5A, GLTPD2, NPTXR, NUP50, BORCS8, SYNDIG1, FLOT2, AMN, TOM1L1, NUDT15, RPRML, HEMK2, LIG3, ZNF540, CBLN2, USP31, POLRMT, PABPC1L2B, NOB1, TCF20, SULT1A4, ISLR2, PKIG, RAB39B, SRSF6, ARMCX5, PORCN, RGS9, VAT1, SUMO3, IQSEC2, TMEM145, MN1, REXO5, SSTR1, CCNF, NEFH, PDHA1, LSM14B, EPS8L1, SEPTIN5, TUBB3, PHKB, IFNAR1, KLHL34, GRIN2D, EPN1, LYSMD4, EXOSC6, MEIS2, HS6ST2, NF1, CKMT1B, NIPSNAP1, MBD1, CYP24A1, TMEM179, XIAP, SMARCA4, CEMIP, CA11, RPTOR, CYTH2, TADA2A, ERICH6B, NECAB3, ZNF519, GDPGP1, BTBD6, PIP4K2B, KLHDC2, GNAS, RNF157, SERP2, CHODL, LONP2, MPPE1, HS3ST3B1, DEPDC5, EFL1, EDN3, PRKACA, GRP, MRM1, PLXDC1, LINGO3, ARL4D, METTL1, FAM171A2, DAAM1, KLK10, GNAZ, KCTD17, TRMT61A, SEPTIN3, TMPRSS6, TTLL1, CPNE7, KCNJ4, PDYN, SLX9, ST8SIA3, TIAM1, DOP1B, TINCR, TMEM63C, SACK1G, FDX2, MPPED1, KIF3B, CHGA, REPS2, GOT2
Column: elife-70779-fig8-data2.xlsx-Raw_enrichment_results-Unnamed_1368
Caption: of the adjusted p-value of each term. See also Figure 8—source data 1 and **Figure 8—source data 2**  Enrichment results of the genes in the consensus module (colored ‘turquoise’)

Genes (157): HUNK, SULT4A1, DCAF12L2, ZNF774, MAZ, NF2, GLOD4, MOAP1, ZSCAN5A, STRN3, AFG3L2, MEIOC, ESCO1, DUSP3, CEP170B, MEGF8, ERICH6B, BAG5, PABPC1L2A, NEDD4L, WDR13, LONP2, TCF20, ZNF287, KCNK15, LDAF1, PRPSAP1, NCAN, MAST3, NGB, STRC, PITPNB, KPNB1, CRIP2, CPEB1, RRP1B, ADARB1, CHAF1B, RAD51D, SPATA2L, CES4A, RAI2, STK35, EARS2, ADGRL1, ALPK3, ZNF286A, ENTPD6, DNAJC28, CYTH2, EDN3, ZNF181, DIRAS1, ZNF689, STXBP6, SEC23A, MYZAP, NLRP2, NBR1, C20orf203, SIAH3, HLF, BOLA2, EXOSC6, MCAT, FNDC3A, MEIS2, LMTK3, CBX6, VPREB3, ZNF845, ZNF830, PGRMC1, SPRED1, DHRS13, FUT1, GNB1L, CNKSR2, B9D1, ZNF154, TBC1D25, KLK7, ATP23, EIF1AX, SYT5, PDE4A, KLF16, WNK3, TMLHE, THOC5, ADORA2A, SH3KBP1, TOP1, SKA1, TMEM35A, DUSP14, RAB3D, DEF8, FAM110A, NCAM2, YWHAH, MAP3K14, LBHD2, CYP1A1, L3MBTL1, AKAIN1, JOSD1, SYN3, CERS3, JKAMP, BEAN1, NETO1, GPC3, EPN1, VCPKMT, TLNRD1, LASP1, HAS1, SIPA1L3, PTCHD1, CACNB1, PVALEF, SSTR3, MINK1, GPRASP1, MAP1LC3A, SART3, TEDC2, UNC13A, MNT, TP53TG3D, RWDD2B, LIPC, SS18L1, TRMT61A, GART, LRRC37B, BAIAP2, SAFB, RNF152, CACNG5, METTL22, SAMM50, NPAS1, SIRAL2, FSD1, N4BP1, CBLN4, PALM, RRP7A, CDK16, ZNF793, PIP5K1C, CA10, AARS1, ACACA, LSM14B
Column: elife-70779-fig8-data2.xlsx-Raw_enrichment_results-Unnamed_1369
Caption: of the adjusted p-value of each term. See also Figure 8—source data 1 and **Figure 8—source data 2**  Enrichment results of the genes in the consensus module (colored ‘turquoise’)

Genes (158): ZNF814, PDXK, AHNAK2, ZNF649, TMED8, ACOT9, SIAH3, AKAP8, MMP24OS, UBR7, PSMD12, TADA2A, SLC2A11, ALDH1A2, RASL10B, DUSP3, PLD6, FSCN2, UNC45A, XBP1, APP, CSNK1G2, RTL10, ASB7, CRHR1, STAC2, USP11, GP6, TEDC1, SIPA1L3, GART, TOM1L1, PACSIN2, SS18L1, ELFN2, MRM3, LARGE1, SMARCA1, LSM14B, SEH1L, NF2, PRRT2, TTC19, CBLN1, MPP3, TSLIG3B, ARMCX1, GTSE1, ZNF582, SUCLA2, TNFRSF11A, HPRT1, CCT8, EIF5, FGD1, PCSK1N, CMTM1, TJP3, ADAM11, AP4S1, CPLX3, BAG5, RTN1, FANCA, NOVA1, UBE2O, VPS35, THOP1, CBX7, SCML2, TOM1, SP6, CDADC1, SLC16A7, RMC1, PCBP3, SULT2B1, AARS1, MAP7D2, TOX2, C17orf107, NOP56, SLC5A3, CDKL1, PARVB, STARD5, SLC9A5, SPRY3, SULT1A4, RFPL2, SLC35A2, CABP7, MBD2, CRYM, RRP7A, SEZ6, MISP, EPB41L3, HLCS, ABAT, AURKA, NLE1, PTPRT, HAPLN4, RNF112, LIG3, LMTK3, PHLDB3, STEEP1, TRAPPC6B, PIK3R2, PPP6R1, PTGR3, CORO1C, MIS18A, DNAL4, RIMS4, LASP1NB, NIPSNAP1, TBC1D24, MPND, MYADM, CKMT1A, GPRASP2, AP3B2, DNMT3B, PLPPR2, PNPLA5, RHOT1, PYGB, KLHL34, BBC3, UPB1, HRH3, GRP, PPP1R13B, MMD, UBFD1, TBC1D3L, DPF1, KLK10, CHIC1, CFAP119, ZNF28, ST3GAL2, NTRK3, ZNF30, TULP2, ZSCAN5B, PAFAH1B1, PVALEF, TTLL12, RSPO4, CDKN2D, MAP1S, HSD11B1L, RORA, SPRED1
Column: elife-70779-fig8-data2.xlsx-Raw_enrichment_results-Unnamed_1370
Caption: of the adjusted p-value of each term. See also Figure 8—source data 1 and **Figure 8—source data 2**  Enrichment results of the genes in the consensus module (colored ‘turquoise’)

Genes (160): PNPO, RASGRP1, KPNA3, SOCS7, ZNF615, RAD51D, SYNGR1, GINS1, PPP1R12C, ZFY, PGBDF, URB1, FBXL20, MEX3B, RASD2, DBNDD1, SLC47A1, TOM1, SULT2B1, TTC3, SAMD15, PABIR2, SLC35A2, PTCHD1, ZCCHC2, PTPRM, AZU1, ZNF575, NPHS1, FBXO33, SPHK2, TDRD9, AKAP6, TAFA2, ORC6, SRSF6, SUCLA2, CENPV, TRMT61A, ARSG, PIM2, MAGED2, CABLES2, WDR7, LIPC, RAB3A, NPTXR, CSTF1, DCTN5, AIRE, FTCD, PDXP, GRIK1, NKRF, ZNF468, PCNT, SVOP, GDAP1L1, EIF2S3, CABP7, ARVCF, KREMEN1, GPRASP3, SPINT2, RNF152, PACSIN2, SIX4, SS18L1, COX11, ZNF554, DET1, GIT1, GALR1, UNC79, CERK, HRH3, MATK, HOMER2, COCH, WIZ, BTBD2, TMEM186, SPPL2C, NECAB3, HEATR3, PLXDC1, CARM1, CHAF1B, CYGB, MPP2, PRKCG, MEIS3, JAG2, ATL1, TM6SF2, ZNF582, DHDH, FLCN, MMP24, ADAMTS5, CDKL5, SHISAL1, LONP1, ZNF667, ATP6V0C, RHBDL3, CABIN1, SGSM1, WDR76, EFTUD2, ARHGDIA, TLN2, AP2B1, MBTPS2, SLC5A3, VSIG10L, PPP1R13B, DPF1, NUDT15, MPP3, RAP1GAP2, RCCD1, CDIPT, SYN3, MPPED1, ULK3, DGKE, NPIPB12, SPIRE2, INSL3, ARMCX3, SLC16A2, PTPRA, NF2, TUBGCP5, LRRC36, RNMT, OCRL, TTLL1, TSLIG3B, TMEM74B, CNKSR2, TIPE1, BRSK1, TM2D3, FBXL19, ELK1, CMTM4, ST3GAL2, CCDC157, CAMTA2, VAC14, ZSCAN1, DUSP14, EEF2K, PNPLA3, CABYR, TIMM22, KCNS1, ELAVL3
Column: elife-70779-fig8-data2.xlsx-Raw_enrichment_results-Unnamed_1371
Caption: of the adjusted p-value of each term. See also Figure 8—source data 1 and **Figure 8—source data 2**  Enrichment results of the genes in the consensus module (colored ‘turquoise’)

Genes (159): FSIP1, TMX3, TOX3, TANGO2, TDRD9, MXRA7, SSTR2, MAFG, MGAT3, NLE1, SEPTIN6, GRK3, SGSM1, MAP1LC3A, HDAC5, AP3D1, RNF215, ABR, MESP1, ACOT9, IL17RA, GCAT, EPS15L1, MAGEL2, PRR15L, CACNG7, ASPG, PIGT, ZNF57, CA11, ANKRD54, ALG12, YJEFN3, HSD11B2, HRH3, RAB9B, P2RX5, SYNJ1, SIM2, MCAT, DOC2B, SYT5, ZNF287, STX1B, KIRREL2, CHP2, SPAG4, STRN3, CACNB1, TPM1, EPOP, ZSCAN18, DYRK1A, SH3KBP1, MED9, NUDT14, LANCL3, UBE2S, CCDC157, C17orf75, GGNBP2, TRIM69, UTP14A, SLC38A6, FAM219B, ZNF649, HLCS, OTUB2, SMIM10L2B, MED16, AKAP1, SOCS7, ARHGDIG, PDE4C, HEMK2, ZNF630, GNRH2, ZNF521, EFL1, PDPK1, MAGEE1, L3MBTL1, KPTN, HLF, ZFP28, CBX6, ZNF610, CA7, NUDT15, SEZ6L2, NANP, POLR3E, KCNG2, MPP2, LHB, TIAM1, TNFRSF11A, CABLES2, CALB2, SUMO3, LRRC37A, RORA, RTL6, NMT1, RASL10A, RASL10B, SHISAL1, ZFP3, SPHK2, RAB12, LARGE1, BTBD1, MAST3, MAZ, LRFN5, PPM1H, FOXRED2, SPINT2, HDIP1, SRP54, TCF25, SULT4A1, XRCC1, GID8, ZNF519, BEX5, ZFR2, SNPH, PRC1, TTLL1, SLC6A4, YIPF2, AKAP10, NEUROD2, IL34, PSPN, ST8SIA3, NIN, BAG5, UBE3B, CATSPERG, ZNF845, PTPRS, PCNT, KLHL34, PMM2, TRO, PTCHD1, RASD2, FITM2, FNDC3A, DLEU7, OTUD5, ZNF653, RAE1, ZNF667, AHSA1, PIM2, RASGRP1
Column: elife-70779-fig8-data2.xlsx-Raw_enrichment_results-Unnamed_1372
Caption: of the adjusted p-value of each term. See also Figure 8—source data 1 and **Figure 8—source data 2**  Enrichment results of the genes in the consensus module (colored ‘turquoise’)

Genes (161): USP51, NUP50, HUNK, MYADML2, NOTUM, ABHD12B, NETO2, EPOP, NF1, PSMD11, PGAP3, VPS33B, MMD, MOV10L1, SORD, EIF2S3, RPP25, MBOAT7, FNDC3A, ZNF615, LRRC37A2, TMEM179, PGAP6, DDX24, FSIP1, HLCS, TPX2, ZNF668, PIP4K2B, MCAT, SYNE4, FANCM, ESCO1, TMEM121B, CDR2, ZNF329, USP22, EIF3L, NDN, PPP1R13B, MC1R, RNASEH2B, GNAO1, DHRS11, CDADC1, CDC50B, ELL, CDH7, GPR176, PTCHD1, KCTD17, SLC35E4, GGN, DLGAP4, TMEM255A, ACOT9, LIAT1, JSRP1, DPY19L2, KCTD13, FUT1, MGAT3, DDX3Y, SLC66A2, PEG3, SIRPA, NEFH, PNPLA5, TMSB15A, KCND1, RPGRIP1L, MAP7D2, COG1, CCDC144A, NUP88, ASPG, RALBP1, RTL6, RTN4R, ECSIT, TAF4B, LSM12, SLX9, FTSJ1, SEC14L6, OTUD5, PITPNB, CAMKK1, USP7, DOK6, AVP, ZNF528, ZNF628, RADX, TM6SF1, ZNF77, PHLPP2, PRKCB, PRRT2, TOX2, AP2B1, SEZ6L, SMIM10L2A, CARMIL2, HROB, RNF215, GALR3, CATSPERG, ZNF470, TTLL12, RAB22A, ACBD4, MIEF1, CRK, GRIK1, ATCAY, BTBD6, NEDD4L, NAPA, CACNG8, TUBB4A, CPEB1, BRSK1, WFDC2, RNF43, ALKBH1, MESP2, R3HDM4, ATRX, CILP2, NFE2L1, TIMM29, PGBDF, IRGQ, CA12, RASD2, RAI1, ZG16B, STAC2, IFNAR1, CHRNA4, SLC25A14, DYRK1A, TLN2, TINCR, INSM2, RRAD, LIN7B, DBP, VAC14, AP4S1, GGT7, GIT2, TTPAL, SLC35E1, JMJD6, RBFOX2, DYNLT3, GID8, PIK3R2, KCNJ6
Column: elife-70779-fig8-data2.xlsx-Raw_enrichment_results-Unnamed_1373
Caption: of the adjusted p-value of each term. See also Figure 8—source data 1 and **Figure 8—source data 2**  Enrichment results of the genes in the consensus module (colored ‘turquoise’)

Paper: PMC9005191 (part 113 of 167)
